Paper: PMC8614574
Source: Rummagene, which extracts columns of genes from supplementary tables. Genes are given as human symbols even where the study used another organism, and not in the table's order.

Column: animals-11-03155.nxml--Protein
Caption: all of them were confirmed to be differentially expressed in the caecum and ileum (**Table 3**)  The top 20 proteins specific for the caecum ranked according to abundanceGAL-1TXNc-factor-likeCBSSELENBP1ADH1CTUBB2BPRDX6TSTNID1AKR1B1LPRELPALDH1A1FN1NID2MPSTAHNAKHYOU1CAPZA2GC
Genes (17): ALDH1A1, SELENBP1, FN1, NID2, AHNAK, GC, HYOU1, CBS, NID1, TXN, TST, CAPZA2, ADH1C, PRELP, TUBB2B, MPST, PRDX6
